Gene lists read by software from the paper's tables and supplementary files (Rummagene). Names were converted to human gene symbols, whatever the organism studied; row order is not kept.

Genes (11): CAT, ELOC, GSR, LIG4, PRDX5, PRDX6, RAD50, SHMT2, SV2B, UBE2B, VDAC1
Column: fgene-03-00316.nxml--Human_gene
Caption: sensitive and resistant genes, we identified orthologous human genes using the YOGY database (Table **7**)  Select yeast genes with significant response to BaP and their human orthologsVDAC1RAD50LIG4UBE2BSHMT2C14orf126 (DTD1)PRDX5GSRSLC22A3, SLC22A6, SLC22A17, SLC22A12, SLC22A9, SLC22A1, SLC22A5, SLC22A11SV2BPRDX6TCEB1CAT

Paper: PMC3567348
